Paper: PMC9554086
Gene lists read by software from the paper's tables and supplementary files (Rummagene). Names were converted to human gene symbols, whatever the organism studied; row order is not kept.

Column: gutjnl-2021-325373supp004.xlsx-D_all_marker_genes-Unnamed_1
Genes (1610): AAK1, ABCB1, ABHD17A, ABHD3, ABI3, ABLIM1, ABTB1, ACAP1, ACAP2, ACIN1, ACSL5, ACTB, ACTG1, ACTN1, ACTN4, ACTR2, ACTR3, ADAM10, ADAM8, ADAR, ADGRE5, ADGRG1, ADK, ADRB2, ADSS2, ADTRP, AFF1, AFF4, AGTRAP, AHNAK, AIF1, AKAP13, AKAP9, AKIRIN1, AKIRIN2, AKNA, ALDOA, ALG13, ALOX5AP, AMD1, ANAPC5, ANK3, ANKRD11, ANKRD12, ANKRD17, ANKRD36, ANKRD36B, ANKRD36C, ANKRD44, ANTKMT, ANTXR2, ANXA1, ANXA11, ANXA2, ANXA4, ANXA5, ANXA6, AOAH, AP1G2, AP2B1, AP3B1, APBA2, APBB1IP, APMAP, APOBEC3C, APOBEC3G, APOL6, APP, AQP3, ARAP2, ARB2A, ARF6, ARFGEF1, ARGLU1, ARHGAP15, ARHGAP25, ARHGAP4, ARHGAP9, ARHGDIB, ARHGEF1, ARHGEF2, ARHGEF3, ARHGEF6, ARID1B, ARID2, ARID4A, ARID4B, ARID5B, ARIH1, ARIH2, ARL4C, ARL6IP5, ARMC8, ARMH1, ARPC2, ARPC5, ARPC5L, ARRB2, ARRDC1, ASCC3, ASCL2, ASH1L, ASXL1, ASXL2, ATF6B, ATF7IP, ATF7IP2, ATG12, ATG5, ATM, ATP1A1, ATP2A3, ATP2B1, ATP2B4, ATP6AP2, ATP6V1H, ATP8A1, ATP8B2, ATRX, ATXN1, ATXN2L, ATXN7L3B, AUP1, B2M, B4GALT1, BATF, BAZ1A, BAZ1B, BAZ2A, BBX, BCL11B, BCL2, BCLAF1, BDP1, BHLHE40, BIN1, BIN2, BIRC3, BIRC6, BLK, BLOC1S1, BLOC1S6, BLTP1, BOD1L1, BORCS5, BPTF, BRD2, BRD4, BRD9, BRWD1, BSDC1, BSG, BTAF1, BTG1, BTG2, BTN3A1, BTN3A2, BTN3A3, BUB3, BZW1, C11orf21, C12orf75, C19orf25, C1orf162, C1orf21, C6orf62, C6orf89, CABIN1, CALCOCO1, CALM2, CALM3, CALR, CAMK2D, CAMK4, CAND1, CANX, CAP1, CAPG, CAPN2, CAPN7, CAPRIN1, CAPZA1, CAPZB, CARD16, CASP1, CASP8, CASP8AP2, CAST, CBLB, CBLL1, CCAR1, CCDC107, CCDC12, CCDC141, CCDC167, CCDC186, CCDC88C, CCDC91, CCL3, CCL4, CCL5, CCM2, CCND2, CCND3, CCNH, CCNL1, CCNL2, CCNT2, CCPG1, CCR10, CCR4, CCR6, CCR7, CD160, CD164, CD2, CD226, CD244, CD247, CD27, CD28, CD300A, CD320, CD3D, CD3G, CD4, CD40LG, CD44, CD46, CD47, CD5, CD52, CD53, CD55, CD58, CD6, CD63, CD69, CD7, CD74, CD81, CD82, CD84, CD8A, CD8B, CD96, CD99, CDC14A, CDC25B, CDC37, CDC42EP3, CDC42SE1, CDC50A, CDC73, CDCA7, CDK11A, CDK12, CDK13, CDK17, CDK2AP2, CDK5RAP3, CDKN1B, CDKN2D, CEBPD, CEBPZ, CELF1, CELF2, CEMIP2, CENPC, CEP350, CEP78, CEP85L, CERK, CERT1, CES1, CFH, CFL1, CFLAR, CHD1, CHD2, CHD3, CHD4, CHD8, CHD9, CHMP7, CHORDC1, CHST11, CHST12, CISD3, CISH, CKLF, CLDND1, CLEC2B, CLEC2D, CLIC1, CLIC3, CLINT1, CLK1, CLSTN1, CLSTN3, CLTC, CMC1, CMTM6, CMTM7, CNN2, CNOT1, CNOT2, CNOT4, CNOT6L, CNST, CNTRL, COL6A2, COLQ, COPA, CORO1A, CORO1B, COTL1, CPNE2, CREB1, CREBRF, CRIP1, CRLF3, CRTAM, CRY1, CRYBG1, CSGALNACT1, CSK, CST7, CTC1, CTLA4, CTSA, CTSB, CTSC, CTSH, CTSW, CUL4A, CUL5, CWC25, CX3CR1, CXCR3, CXCR4, CXXC5, CYB561D2, CYB5A, CYBA, CYFIP2, CYLD, CYP20A1, CYRIB, CYTH1, CYTH4, CYTIP, DBF4, DBI, DBN1, DCP2, DDHD1, DDIT4, DDX17, DDX21, DDX24, DDX39A, DDX3X, DDX3Y, DDX42, DDX5, DDX6, DENND1B, DENND2D, DENND4C, DGKA, DGKD, DHRS7, DHX29, DHX36, DIAPH1, DICER1, DIDO1, DIP2A, DMTF1, DNAJA1, DNAJB14, DNAJC1, DNAJC2, DNAJC3, DNPH1, DOCK10, DOCK11, DOCK2, DOCK8, DOK2, DPP4, DPP7, DPYD, DSTN, DTHD1, DUSP1, DUSP2, DUSP4, DYM, DYNC1H1, DYNLL1, DYNLRB1, ECD, ECE1, EDEM3, EDRF1, EEF1B2, EEIG1, EEPD1, EFCAB14, EFHD2, EGR1, EHMT1, EIF2AK2, EIF3A, EIF4E2, EIF4G1, EIF4G2, EIF5, ELF1, ELF2, ELK3, ELMO1, ELOVL5, ELP2, EMB, EML4, EMP3, ENOSF1, EOMES, EP300, EP400, EPB41, EPC1, EPHX2, EPS15, EPSTI1, ERAP2, ERBIN, ERICH1, ERN1, ESCO1, ESYT1, ETNK1, ETS1, EVL, EWSR1, EXOC4, EZR, F2R, F5, FAM107B, FAM111A, FAM133B, FAM13B, FANK1, FAS, FBXO21, FBXO3, FBXO7, FCGR3A, FCMR, FCRL3, FCRL6, FGD3, FGFBP2, FGR, FHIP2A, FHIT, FIP1L1, FKBP11, FLII, FLNA, FLOT1, FLT3LG, FMNL1, FNBP1, FNBP4, FNDC3A, FOS, FOSB, FOSL2, FOXJ3, FOXN2, FOXN3, FOXP1, FOXP3, FRYL, FUS, FUT8, FXYD2, FXYD5, FXYD7, FYB1, FYN, G3BP1, G3BP2, G6PD, GAB3, GABARAPL1, GALM, GALT, GAPDH, GAPVD1, GATA3, GATAD2B, GBP1, GBP2, GBP4, GBP5, GCC2, GCHFR, GGNBP2, GIMAP4, GIT2, GLG1, GLIPR1, GLRX, GLS, GLUD1, GLUL, GMFG, GNA13, GNG2, GNG5, GNLY, GNPAT, GNPTAB, GOLGA4, GOLGA8B, GOLGB1, GON4L, GPATCH8, GPBP1, GPR141, GPR171, GPR174, GPR183, GPR65, GPRIN3, GRB2, GRK2, GSK3B, GSTK1, GSTP1, GTF2I, GTF3A, GTF3C1, GUK1, GYG1, GZMA, GZMB, GZMH, GZMK, GZMM, H1-2, H1-3, H1-4, H3-3A, HACD1, HADHB, HAPLN3, HAUS3, HCLS1, HCST, HDDC2, HECTD1, HELB, HELZ, HENMT1, HERC1, HERC2, HERC5, HERPUD1, HERPUD2, HGS, HIF1A, HIVEP2, HLA-A, HLA-B, HLA-C, HLA-DMA, HLA-DPA1, HLA-DPB1, HLA-DQB1, HLA-DRA, HLA-DRB1, HLA-DRB5, HLA-E, HLA-F, HM13, HMGN2, HMGN3, HNRNPA2B1, HNRNPH1, HNRNPLL, HNRNPU, HOOK3, HOPX, HOXB2, HP1BP3, HPGD, HSP90B1, HSPA4, HSPA5, HSPB1, HUWE1, IBTK, ID2, IDH2, IDS, IER2, IFI16, IFI27L2, IFI35, IFI44L, IFI6, IFITM1, IFITM2, IFITM3, IFNG, IFNGR1, IFRD1, IFT25, IGF2R, IKBKE, IKZF1, IKZF2, IKZF3, IL10RA, IL17RA, IL18R1, IL18RAP, IL23R, IL27RA, IL2RA, IL2RB, IL32, IL6R, IL6ST, IL7R, ILF3, ILKAP, INPP4B, INPP5D, IPCEF1, IQGAP1, IQGAP2, IRAK4, IRF1, IRF7, ISG15, ISG20, IST1, ITFG2, ITGA4, ITGA6, ITGAL, ITGAM, ITGB1, ITGB2, ITGB7, ITK, ITM2A, ITM2C, ITSN2, IVNS1ABP, JAK1, JAK3, JAKMIP1, JAML, JAZF1, JMJD1C, JPT1, JUN, JUNB, JUND, KANSL1, KAT6A, KAT6B, KATNBL1, KCNA3, KCNAB2, KDM2A, KDM4C, KDM5A, KDM6A, KDSR, KIAA0040, KIDINS220, KIF21A, KIF2A, KIF5B, KIR2DL1, KIR2DL3, KIR3DL1, KIR3DL2, KLF12, KLF13, KLF2, KLF3, KLF6, KLHDC2, KLRB1, KLRC1, KLRC2, KLRC3, KLRD1, KLRF1, KLRG1, KLRK1, KMT2A, KMT2C, KMT2E, KPNB1, KRAS, KRIT1, KRT1, KTN1, LAG3, LAIR1, LAIR2, LAMP1, LAP3, LASP1, LAT, LAT2, LBH, LBR, LCP1, LCP2, LDHA, LDHB, LDLRAP1, LEF1, LENG8, LEPROTL1, LGALS1, LGALS3, LGALS8, LGALS9, LILRB1, LIMD2, LIME1, LIMS1, LITAF, LMAN1, LMAN2, LMBRD1, LMNA, LMO4, LNPEP, LONP2, LPCAT1, LPCAT4, LPIN1, LPP, LRBA, LRPPRC, LRRFIP1, LSP1, LST1, LTB, LTK, LUC7L, LUC7L2, LUC7L3, LY6E, LY9, LYAR, LYN, LYST, MACF1, MAD1L1, MAF, MAL, MALT1, MAML2, MAN1A2, MAN2A1, MAP3K1, MAP3K5, MAP3K8, MAP4, MAP4K1, MAPK1, MAPRE2, MARCHF6, MARCHF7, MARCKSL1, MARK3, MATK, MAX, MBD4, MBNL1, MBNL2, MBP, MBTPS1, MCL1, MCM3AP, MCTP2, MDM4, ME1, MECP2, MED15, MIA2, MIA3, MICAL1, MICU2, MIDN, MIEN1, MIER1, MIS18BP1, MKLN1, MKNK1, MLLT3, MLLT6, MON2, MORC3, MPHOSPH8, MPPE1, MRPL10, MSI2, MSN, MT-ATP6, MT-ATP8, MT-CO1, MT-CO2, MT-CO3, MT-CYB, MT-ND1, MT-ND2, MT-ND3, MT-ND4, MT-ND4L, MT-ND5, MT-ND6, MT1E, MT2A, MTG1, MTR, MTSS1, MVP, MX1, MX2, MYADM, MYBL1, MYCBP2, MYH9, MYL12A, MYL12B, MYL6, MYLIP, MYO1F, MYO1G, N4BP2L2, NABP1, NADSYN1, NAP1L4, NBPF15, NBR1, NCBP3, NCF4, NCKAP1L, NCOA2, NCOA3, NCOR1, NCR1, NCR3, NDE1, NDEL1, NDFIP1, NDUFA12, NDUFB2, NDUFB7, NDUFB9, NDUFV1, NEFL, NEK7, NELL2, NEMF, NFAT5, NFATC2, NFATC2IP, NFATC3, NFKB1, NFKBIA, NFKBIZ, NFYC, NGLY1, NHERF1, NIBAN1, NIN, NINJ2, NIPBL, NKG7, NKTR, NLRC3, NLRC5, NLRP1, NOP56, NOP58, NOSIP, NPAT, NPDC1, NPEPPS, NR3C1, NR4A2, NRDC, NRIP1, NSD1, NSD3, NSG1, NT5C, NT5E, NUCB2, NUDT21, NUFIP2, NUMA1, NUP153, NUP210, NUP58, OAS1, OAS3, OASL, OAZ1, OCIAD2, ODF2L, OFD1, OGA, OGDH, OGT, OPTN, OS9, OSBPL5, OSBPL8, OSTC, OSTF1, OXNAD1, OXSR1, P2RY8, PABPC1, PAFAH1B1, PAG1, PAK2, PAM, PAPOLA, PARP1, PARP15, PARP4, PARP8, PARP9, PASK, PATL2, PAXX, PBXIP1, PCF11, PCM1, PCNX1, PCSK7, PDCD4, PDCD6IP, PDE3B, PDE4B, PDE4D, PDIA3, PDIA4, PDLIM1, PDP1, PECAM1, PELI1, PFKL, PFN1, PHACTR2, PHC3, PHF1, PHF14, PHF20L1, PHF21A, PHF3, PHIP, PHTF2, PHYKPL, PI16, PI4KB, PIAS1, PIK3AP1, PIK3CD, PIK3IP1, PIK3R1, PIK3R5, PILRB, PIM2, PITPNC1, PJA2, PKM, PKN2, PLAAT3, PLAAT4, PLAC8, PLCG1, PLCG2, PLEC, PLEK, PLEKHF1, PLEKHG3, PLEKHM1, PLP2, PMAIP1, PNISR, PNKP, PNN, POFUT4, POGZ, POLR2A, POLR2B, POMP, POU2F2, PPDPF, PPIB, PPM1B, PPM1G, PPM1K, PPP1CA, PPP1R10, PPP1R12A, PPP1R15A, PPP1R18, PPP1R2, PPP2R2B, PPP2R5C, PPP3CC, PPP4R3A, PPP4R3B, PPP6R2, PPP6R3, PPWD1, PRDM1, PRDM2, PRDX1, PRDX5, PRELID1, PREX1, PRF1, PRKACB, PRKAR1A, PRKCB, PRKCH, PRKCQ, PRKD2, PRKDC, PRMT2, PRNP, PRP4K, PRPF38B, PRPF40A, PRPF8, PRR5L, PRRC2B, PRRC2C, PRSS23, PSAP, PSMB10, PSMB8, PSMB9, PSME2, PTBP3, PTGDR, PTGDR2, PTGER4, PTK2B, PTMS, PTP4A2, PTPN1, PTPN12, PTPN22, PTPN4, PTPN6, PTPN7, PTPRA, PTPRC, PTPRCAP, PTPRE, PTTG1, PUM1, PUM2, PXN, PYCARD, PYHIN1, R3HDM2, R3HDM4, RAB14, RAB18, RAB1B, RAB27A, RAB29, RAB37, RAB5IF, RAB9A, RABAC1, RABGAP1L, RAC1, RAC2, RAD21, RALGAPA1, RANBP2, RAP1B, RAP1GDS1, RAPGEF6, RASA2, RASA3, RASAL3, RASGRP1, RASSF1, RB1CC1, RBBP6, RBL2, RBM25, RBM33, RBM39, RBM5, RBM6, RBM8A, RC3H1, RCAN3, RCSD1, RECQL, REL, RERE, RESF1, REST, RETREG3, REV3L, RFC1, RFTN1, RGCC, RGS1, RGS2, RGS3, RHOA, RHOB, RHOC, RHOG, RHOH, RICTOR, RIF1, RILPL2, RIN3, RIOK3, RIPOR2, RNASEH2B, RNASET2, RNF10, RNF125, RNF139, RNF145, RNF149, RNF166, RNF167, RNF168, RNF19A, RNF213, RNF214, RNF216, RNF44, RNMT, RNPC3, ROCK1, RORA, RORC, RPAP2, RPL26, RPL36A, RPL4, RPLP0, RPRD2, RPS10, RPS26, RPS27L, RPS4Y1, RPS6KA1, RPS6KA5, RPS8, RRAS2, RRP1B, RSBN1, RSBN1L, RSF1, RSRC1, RSRC2, RSRP1, RTKN2, RUNX1, RUNX3, S100A10, S100A11, S100A4, S100A6, S1PR4, S1PR5, SACM1L, SAFB, SAFB2, SAMD3, SAMD9, SAMD9L, SAMHD1, SARAF, SASH3, SAT1, SATB1, SBDS, SBNO1, SCAF11, SCAF4, SCAMP2, SCART1, SCML4, SCP2, SDHA, SEC61B, SEC61G, SEC63, SECISBP2, SEL1L, SELENOS, SELL, SELPLG, SEMA4D, SENP6, SENP7, SEPTIN6, SEPTIN7, SEPTIN9, SERF2, SERINC1, SERINC5, SERPINB1, SERPINB6, SESN1, SESN3, SETD2, SETD5, SETX, SF1, SF3B1, SFPQ, SFSWAP, SFXN1, SGTB, SH2D1A, SH2D2A, SH3BGRL3, SH3BP2, SH3BP5, SH3KBP1, SHMT2, SHPRH, SIDT1, SIPA1, SIRAL2, SIRPG, SIT1, SKAP1, SKAP2, SLA, SLA2, SLAMF1, SLAMF6, SLAMF7, SLC16A7, SLC20A1, SLC25A5, SLC2A3, SLC30A7, SLC35H1, SLC38A1, SLC38A2, SLC39A10, SLC40A1, SLC4A10, SLC4A7, SLC75A1, SLF1, SLFN12L, SLFN5, SLMAP, SLTM, SMAD2, SMAP2, SMARCA2, SMARCA5, SMARCC1, SMARCC2, SMC1A, SMC3, SMC5, SMCHD1, SMG1, SMS, SNRK, SNRNP200, SNRNP70, SNRPA1, SNW1, SNX20, SOCS3, SOD1, SOD2, SON, SORL1, SP100, SP3, SPAG9, SPEN, SPG7, SPINT2, SPN, SPOCK2, SPON2, SPOP, SPTAN1, SPTBN1, SQSTM1, SREK1, SRGN, SRP54, SRPK2, SRPRA, SRRM1, SRRM2, SRRT, SRSF10, SRSF11, SRSF4, SRSF7, SSBP4, SSH2, SSR4, ST6GAL1, ST8SIA4, STAG2, STAM, STARD3NL, STAT1, STAT3, STAT4, STIM1, STING1, STK10, STK17A, STK17B, STK38, STK4, STMN1, STOM, STRAP, STT3B, STX16, SUB1, SUCO, SUN2, SUPT16H, SUPT4H1, SUPT5H, SUSD3, SVBP, SYNCRIP, SYNE1, SYNE2, SYNRG, SYTL1, SYTL2, SYTL3, TACC1, TAF11, TAF15, TAF3, TAGAP, TAGLN2, TANK, TAOK1, TAOK3, TAP1, TAPBP, TASOR, TAX1BP1, TBC1D10C, TBC1D4, TBC1D5, TBX21, TBXAS1, TC2N, TCEA3, TCERG1, TCF12, TCF25, TCF7, TCIRG1, TENT2, TENT5C, TESPA1, TFDP2, TGFB1, TGFBR2, TGFBR3, TGOLN2, TGS1, THEM4, THEMIS2, THOC2, THOC3, THUMPD1, TIAL1, TIGIT, TIMP1, TLE4, TLE5, TLK1, TLN1, TM9SF2, TMBIM6, TMC8, TMED4, TMED5, TMEM123, TMEM131L, TMEM165, TMEM243, TMEM259, TMEM273, TMEM50B, TMEM63A, TMEM87A, TMEM87B, TMF1, TMIGD2, TMOD3, TMPO, TMSB10, TMSB4X, TNFAIP3, TNFRSF1B, TNFRSF25, TNFRSF4, TNFSF10, TNFSF13B, TNIK, TNKS2, TNRC6B, TOM1, TOP1, TOR1AIP1, TOX, TPM3, TPM4, TPP1, TPP2, TPR, TPST2, TRA2A, TRABD, TRABD2A, TRADD, TRAF1, TRAF3IP3, TRAF5, TRANK1, TRAPPC1, TRAT1, TRIB2, TRIM14, TRIM22, TRIM38, TRIP12, TRPC4AP, TRPM7, TSC22D3, TSEN54, TSHZ2, TSPAN14, TSPAN15, TSPAN32, TSPO, TSPYL1, TSPYL2, TTC14, TTC16, TTC17, TTC19, TTC38, TTC39C, TTN, TUBA1A, TUT4, TUT7, TWF1, TXN, TXNDC11, TXNIP, TYMP, TYROBP, U2SURP, UBAC2, UBAP1, UBB, UBE2E3, UBE2F, UBE2L6, UBE3A, UBL3, UBQLN1, UBR2, UBR4, UBR5, UBXN4, UCP2, UHMK1, UHRF2, UNC13D, UPF2, USP10, USP11, USP15, USP22, USP28, USP3, USP33, USP34, USP4, USP47, USP48, USP8, USP9X, UTRN, UVRAG, VAMP2, VASP, VCP, VHL, VIM, VMP1, VOPP1, VPS13A, VPS13B, VPS13C, VPS36, VTI1A, WAPL, WASF2, WASHC4, WDR1, WDR33, WDR43, WDR83OS, WIPF1, WNK1, WSB1, WWP1, XAF1, XBP1, XCL2, XPC, XPO1, XPO4, XRN1, YIPF4, YIPF5, YLPM1, YME1L1, YTHDC1, YWHAB, YWHAQ, YWHAZ, YY1, ZAP70, ZBP1, ZBTB1, ZBTB16, ZBTB20, ZBTB25, ZBTB38, ZC2HC1A, ZC3H18, ZC3HAV1, ZEB2, ZFAND3, ZFC3H1, ZFP36, ZFP36L1, ZFP36L2, ZFR, ZMYM2, ZMYM5, ZNF106, ZNF148, ZNF207, ZNF292, ZNF394, ZNF600, ZNF638, ZNF644, ZNF655, ZNF683, ZNF800, ZNF831, ZRANB2, ZYX, ZZEF1

Column: gutjnl-2021-325373supp004.xlsx-E_CAIT_MAIT_marker_genes-Unnamed_5
Genes (377): A1BG, ABI3, ABLIM1, ACTG1, ADA, ADGRE5, ADGRG1, ADGRG5, AKAP13, ANKRD12, ANKRD44, ANTKMT, ANXA1, ANXA6, AOAH, APMAP, AQP3, ARHGAP15, ARHGEF3, ARL4C, ARPC1B, ARPC2, ARPC4, ARRB2, ASCL2, ATP5ME, B3GNT8, BACC1, BATF, BEX2, BHLHE40, BLK, BLOC1S1, BTG2, BTN3A2, C12orf75, C1orf162, C1orf21, CANX, CAP1, CAPZB, CASP1, CCDC88C, CCL4, CCL5, CCND3, CCNH, CCR6, CD164, CD2, CD226, CD27, CD320, CD40LG, CD5, CD52, CD6, CD7, CD74, CD79B, CD8A, CD99, CDC14A, CFAP97, CITED2, CKLF, CLEC2D, CMC1, CORO1B, COTL1, CPNE2, CSTB, CTSA, CTSC, CTSH, CX3CR1, CXCR3, CXCR4, CXXC5, CYB5A, DARS1, DBN1, DMAC1, DNAJB1, DOK2, DSTN, DUSP1, DUSP2, DYNLL1, EEF1G, EEIG1, EFHD2, EGR1, EIF1AX, EIF5A, ELK3, EML4, ERAP2, ERN1, ERP29, FCMR, FGFBP2, FGR, FHL3, FKBP2, FLNA, FOS, FXYD5, FYB1, FYN, GAB3, GATA3, GBP4, GCHFR, GLUL, GNLY, GOLIM4, GPR171, GPR183, GPR25, GPX4, GSTM1, GSTP1, GZMB, GZMH, GZMK, GZMM, HLA-DPA1, HLA-DPB1, HLA-DRA, HLA-DRB1, HMGB2, HSD17B11, HSP90AB1, HSP90B1, HSPA5, HSPB1, ICAM2, IDH2, IER2, IER3, IFITM1, IFITM3, IFNG, IFNGR1, IGFBP4, IKZF1, IKZF2, IL18R1, IL23R, IL2RB, IL32, IL7R, IRF1, ITGA4, ITGAL, ITGAM, ITGB1, ITGB2, ITK, ITM2A, JAKMIP1, JAML, JUN, KDSR, KHDRBS1, KIF5C, KLF2, KLF6, KLRB1, KLRD1, KLRF1, LEPROTL1, LGALS1, LGALS3, LIME1, LITAF, LSM2, LSP1, LSR, LST1, LTB, LTK, MACF1, MAF, MAP4K1, MBP, MCTP2, MED15, MIF, MMP24OS, MRPL23, MSC, MSN, MT-ATP6, MT-ATP8, MT-CO1, MT-CO2, MT-CO3, MT-ND1, MT-ND4L, MTLN, MYC, MYLIP, MYO1F, MYO1G, MZT2B, NCF1, NCR3, NDUFA3, NDUFS5, NELL2, NFATC2, NFKBIA, NFKBIZ, NHERF1, NKG7, NOSIP, NRIP1, OCIAD1, OPTN, OSTC, P4HB, PABPC1, PATL2, PBXIP1, PDCD4, PDE3B, PDIA4, PECAM1, PEPD, PFN1, PHACTR2, PIK3R1, PIP4K2A, PLAAT4, PLAC8, PLEK, PLEKHF1, PLEKHG3, PLP2, PMAIP1, POMC, PPA1, PPDPF, PPP1CA, PPP1R12A, PPP1R15A, PPP1R18, PPP3CC, PRF1, PRKCB, PRNP, PROK2, PRR5L, PRSS23, PSMB8, PTGDR, PTMA, PTMS, PTP4A2, PTPRCAP, PTPRE, PTPRM, PYCARD, PYHIN1, RAB1B, RAC2, RAP1B, RBL2, RCAN3, REC8, RHOB, RHOH, RNF167, RNPEPL1, RPL10, RPL22, RPL26, RPL34, RPL38, RPL7, RPS13, RPS17, RPS21, RPS29, RPS4Y1, RPS8, S100B, S1PR1, S1PR5, SARAF, SAT1, SATB1, SCART1, SEC11C, SEC61B, SEC61G, SERP1, SERTAD1, SESN1, SH2D2A, SH3BGRL3, SH3YL1, SIRAL2, SIT1, SLC4A10, SNRPE, SNX5, SPCS3, SPON2, SPTSSB, SRPK2, SSBP4, SSR3, SSR4, STAT1, STK10, STMN1, STUB1, SUN2, SVIP, SYNE1, SYT11, TAPBP, TBX21, TCF7, TECR, TENT5C, TESC, TGFBR2, TGFBR3, THEMIS, TIMP1, TLN1, TMED10, TMED2, TMEM123, TMEM14C, TMEM273, TMSB10, TNF, TNFAIP8, TNFRSF14, TNFSF13B, TNIK, TPST2, TRAF3IP3, TRAM1, TRIR, TSPAN14, TSPAN15, TSPYL2, TTC16, TTC3, TTC38, TTC39C, TUBA1A, TUBA1B, TUBA4A, TUBB4B, TXK, TYROBP, UBE2F, UCP2, VCL, VOPP1, WDR1, WDR74, YWHAH, YWHAQ, ZBTB16, ZEB2, ZFP36, ZFP36L2, ZNF683, ZYX
